Paper: PMC9381593
Source: Rummagene, which extracts columns of genes from supplementary tables. Genes are given as human symbols even where the study used another organism, and not in the table's order.

Column: 41416_2022_1831_MOESM3_ESM.docx-0-Antibody
Caption: the primary antibodies used in IHC were listed in the Supplementary information (Supplementary Table **S1**)  Supplementary Table S1
Genes (8): MBD3 HDAC1 TFPI2 AKT1 CHD4 MMP10 CD34 MMP1
